Paper: PMC11207411
Gene lists read by software from the paper's tables and supplementary files (Rummagene). Names were converted to human gene symbols, whatever the organism studied; row order is not kept.

Column: pharmaceutics-16-00835.nxml-Table_2-Gene; pharmaceutics-16-00835.nxml-Table_3-Gene; pharmaceutics-16-00835.nxml-Table_4-Gene
Genes (13): CD8B, CD300A, THEMIS2, TLR3, CRTAM, PPP1R9B, ABCA1, CCR7, HDAC9, PLCB1, DUSP10, PIK3AP1, CD38
